Paper: PMC12872387
Gene lists read by software from the paper's tables and supplementary files (Rummagene). Names were converted to human gene symbols, whatever the organism studied; row order is not kept.

Column: JCTH-14-001.nxml-Table_2-Gene
Genes (6): SLC40A1, TF, TM6SF2, PNPLA3, TMPRSS6, HFE
